Paper: PMC3149573
Gene lists read by software from the paper's tables and supplementary files (Rummagene). Names were converted to human gene symbols, whatever the organism studied; row order is not kept.

Column: 1297-9686-43-28-S5.XLS-S5-Unnamed_2
Caption: in module 1. Furthermore, we examined the hub genes in module 3 (Additional file **5**)  Additional File 5Top 10% probesets in module 3 of the multiple-tissue network for NEFA. This file provides origin of tissue, gene symbols, Entrez gene ID, Intramodular connectivity and annotations for top 10% probesets in module 3 of the multiple-tissue network that associated with non-esterified fatty acids  Click here for file
Genes (81): FTO COA3 NDFIP1 PTGR3 RPA2 ATP7A NFYC BBX AGPAT5 PLEKHO1 HIF1A TM9SF4 CDK5 ATP6V1A VIRMA ETNK1 ZNF706 PICALM CSNK1D SHPRH TCP11L1 CHD6 TNKS KLHDC3 PKN2 ARFIP1 FBXW7 N4BP2L2 MTMR6 EGFL8 HBA2 MAPK9 CBFB ZHX1 PPIL3 DZANK1 ENO2 ENSA EIF4EBP2 HPRT1 SYT13 KLHL14 WAC UGP2 DIPK1B SS18L1 TSPYL4 TMEM127 PACS1 CREB3L2 ACTL6A MBD2 COX6C ARPC1A SNURF SMIM14 LARP1 PODXL EEF1A2 TTC3 TASOR UCK1 ATXN2 RNF144A PDXK CHCHD10 MEF2A SFXN1 TEX30 RUNDC3A RAB6B NPTXR FCHSD2 SENP2 DGAT1 RHOB ELP2 RIMS1 EPAS1 SRGAP2 GNB1
